Paper: PMC9845357
Gene lists read by software from the paper's tables and supplementary files (Rummagene). Names were converted to human gene symbols, whatever the organism studied; row order is not kept.

Column: 41419_2023_Article_5569.nxml--Gene
Caption: qPCR Master Mix (Promega Corporation, Madison, WI) in BioRad-iQ-iCycler. Relative amounts, calculated with the **2**  List of human primers used for RT-qPCR experimentsCTGFCYR61ANKRD1ERK5YAPRPL34
Genes (6): ANKRD1, CCN1, CCN2, MAPK7, RPL34, YAP1
